Paper: PMC5934335
Gene lists read by software from the paper's tables and supplementary files (Rummagene). Names were converted to human gene symbols, whatever the organism studied; row order is not kept.

Column: v1.xml-Table_1-Gene
Genes (36): RNF216, LEP, TAC3, FGF8, FEZF1, GNRH1, FGFR1, STUB1, PNPLA6, GLCE, TUBB3, FLRT3, TACR3, OTUD4, HS6ST1, FGF17, SEMA3A, CHD7, NSMF, SEMA3E, WDR11, GNRHR, PROK2, DMXL2, LEPR, KISS1, KISS1R, SPRY4, POLR3A, DUSP6, NR0B1, POLR3B, SOX10, IL17RD, PROKR2, ANOS1
